Paper: PMC8043949
Gene lists read by software from the paper's tables and supplementary files (Rummagene). Names were converted to human gene symbols, whatever the organism studied; row order is not kept.

Column: 330_2020_Article_7388.nxml--Level
Caption: three follow-up MRIs as well as clinical and neurophysiological assessments, are given in Table **1**  Included patients with demographic, clinical, neurophysiological, and imaging featuresC3C4C5C7CSC6
Genes (6): C3, C4A, C5, C6, C7, CS
